Source: Rummagene, which extracts columns of genes from supplementary tables. Genes are given as human symbols even where the study used another organism, and not in the table's order.

Genes (669): NRTN, ZNF610, SHANK3, HOXA3, PCNX2, PPP4R1, SUSD6, LHX9, GEM, CMTR1, CARD10, GATB, TMEM14B, PTCHD1, NEIL1, AUTS2, ZSWIM4, MAST2, CCR10, LEP, AMER1, SLC8A3, ZIK1, EPAS1, CHML, MNDA, RAB40AL, CADM2, HOXD9, SORCS2, NPTX2, RPN1, NCKAP1L, FBXO31, COL12A1, DYNC2LI1, BIRC7, JMJD4, GREB1, SPHK2, HNRNPU, DOCK7, CACNA1E, MINK1, SCFD2, RAB15, GLI3, DIP2B, RNF212, TFAP2D, ZNF836, DCAF16, JSRP1, ZNF423, WNK3, LRP2, FAAP20, ADGRD2, FRRS1L, OR52E8, COX16, ATP10A, TERT, ITPKB, CEP290, FAT1, DMRTA2, SHROOM1, DOCK1, CNTNAP5, ST8SIA1, IL21R, CFHR2, ETHE1, SAMTOR, CCDC30, NPTXR, HS3ST1, MRPS17, THSD7B, TMEM94, PPP1R35, BMPR1B, OBSCN, GADL1, AADACL3, SPTA1, OR10A2, IL15RA, FANCB, DDR2, TAF5, SSX2IP, RGSL1, NUCLEOLIN, ZBTB20, TMEM151B, CSMD2, CSPP1, LTBP4, HEATR9, SLC36A3, QSER1, PPP3CA, DMD, ZNF99, HSPA2, ZNF28, HTR3E, C8A, ACP4, SERPINA11, FMN1, ADGRL3, USH1C, SMCO2, PRRC2B, HRCT1, ZNF462, ZAP70, CASP3, CEP97, UPP2, E4F1, SMOC1, NBPF8, NABP2, MX1, TTC28, TAF2, IPO8, KLRD1, COLGALT1, NPPC, SYNE2, SAFB, TSPYL6, PRKDC, OLR1, SLC2A6, NTN5, PKD1, ORAI3, PARN, CDH7, GNAS, SETD5, TLL1, DIAPH1, HELZ2, KDM1B, SEMA4G, ADRA1B, ZSWIM6, ATP13A3, OFD1, TNFRSF13B, RPS6KA4, ADAMTS18, HOXD11, USP38, INPP5J, AK2, TM2D3, ZNF208, NLRP7, COL6A6, LRPPRC, PTGFR, NECTIN4, FPGT-TNNI3K, TMEM120B, MOGS, ZFP30, PCDHGA4, HECW2, JUND, PHETA1, NECAP2, ROR2, OR1F1, PAN2, SLC8A1, MOCS3, IDO2, SAP130, WDCP, NCSTN, EPYC, TP53BP2, DPEP3, PIGT, CLGN, PEX5L, WDR44, HOOK3, THSD7A, HMOX1, RAG1, STK10, DENND4B, RTN2, UNC93B1, MYO9B, OCSTAMP, LRRC7, STIP1, COL21A1, ZSCAN10, SMAD4, KRAS, OR1C1, ABCB1, MUC12, RPL10L, SEPHS2, RUNX3, NALCN, CENPB, GGN, TMEM254, KIFAP3, TRIM62, MAP1B, KCNV2, CPN2, LRRC49, HERC1, NNT, SIRPB1, HDC, MUC16, RFWD3, ZNF512B, CABLES1, ADGRV1, LAS1L, OR5H1, NSFL1C, CLEC9A, ADAM23, DCAF4L2, ADGRL1, QTRT1, XCR1, RBM27, ZNF282, ZNF667, RGS6, OR1N1, COL5A1, GALNT13, SEC31A, COQ9, CWH43, LY9, PCDHA2, ZNF792, C10orf120, SERINC3, TECTA, OR4C16, FLT4, WDFY4, STARD4, CA6, TCHH, C10orf95, PFN4, SH3TC1, SCN9A, SIPA1L3, CRLF1, RFC3, RHAG, ZEB2, GPR158, MYO5A, PCMTD1, ZNF710, ZFAT, ZNF787, SKIC3, GPHN, LLGL2, SDK1, MYBPC2, GOT2, SYT6, MYOF, PLXNB3, ADGRF5, ZIM3, OSBPL8, DNAH10, ATP11B, OSM, PHF6, CHSY3, G3BP1, ZNF436, ENAM, MINPP1, TF, BTBD9, NUTM2G, EYS, SGCB, NRXN1, ARAP3, LRRCC1, ACADSB, CNGA3, SLCO1B1, TNRC6B, SLC25A2, NOXA1, DRGX, ANKRD30A, MRAS, ZSWIM2, SHE, GPR108, FZD5, ZNF835, FAM131C, KMT2C, OR8D2, FLG, CIMAP1A, TEX11, RAD9A, PRB4, TTF2, H1-7, CTNND1, TIMP2, PPP1R14B, TBX4, UBE2E3, PDE10A, PDZRN4, POTEE, ITPR3, CSAD, FBXO11, ST14, DHX32, SIRT1, MUC3A, MIMS2, GARIN5B, RIPOR1, GPR88, NDUFV2, MUC5AC, ZBTB44, TRAPPC10, PLG, NEXMIF, FBXO47, LRRC32, UNC5A, SH2D3A, NOX1, HMCN1, CTSA, ESF1, SBK1, CRB1, TENM4, HOXC12, ADAMTS2, MROH2B, FRAS1, KLHL26, PNPLA7, USP42, JMJD1C, RTL3, CPEB4, ABCA10, DGKZ, LRRC56, NFE2L1, KRT6C, DHX9, GPR139, DRD4, PTPRF, ABCB4, RP1L1, LPA, ADGRE2, FNDC1, USP35, PIK3CA, SPG11, MBD5, TMEM131, TDRD6, PLB1, CPA4, ZFHX3, FYB1, OCA2, SERPINA9, CRMP1, TBX22, BEND7, CYP4F22, FPR1, GPAT2, SLC2A3, AGBL1, FASN, MYO18B, FN3K, PCDHB10, IDH1, CRYM, ST6GAL2, ROPN1, GHDC, PKD1L1, MYO16, SP6, KMT2D, SF1, MTUS2, MGA, SMARCA2, CKAP2L, ZNF408, ADGRB2, SLC22A16, MAP2K3, LEKR1, EPHA8, XIRP2, TBC1D4, OR52H1, INPP5B, ZNF728, LHCGR, GK, FGFRL1, SUPT6H, RUNX1T1, ADAM33, NOSIP, SLC68A1, DEPDC5, KIAA1549, PRTN3, PRICKLE4, CIC, PGBD1, MDH1B, PCNX4, PRKACG, U2AF1, ST8SIA4, OR5T1, MYLK3, SLC1A3, NOTCH2, ZC3H12A, KCNIP3, SIRT6, CLIC5, IFT172, LIMCH1, FRYL, DYNC2H1, STXBP5, TLR7, BTBD17, OR13C5, ZNF331, TFAM, OCLN, NFIL3, PODNL1, WDR81, DNAH14, HPX, KCNJ3, HS2ST1, HASPIN, ULK4, MICAL1, MUC5B, COL22A1, IGFN1, PBXIP1, NHSL3, POTEG, TRA2B, OR4K5, PAN3, PIWIL1, MYH8, RAB11FIP1, CUL3, ADGRB1, CDKN2A, CEACAM8, ZBTB6, FAT2, TBX3, AMIGO3, PRRT3, GABRB2, NR1D1, LRFN5, PLXNB2, OTOP1, IRAG1, SALL2, CACNG1, DNAH7, ARID1B, MYO15A, FAM227B, RYR1, VIPAS39, PCDHA4, EPO, ENTPD3, GAS2L2, ADAM9, SRRM2, RARRES1, PPP1R3A, RANBP2, GJA5, MYH3, PPP3R2, IFT140, ZSCAN18, ALOX12B, TTN, CD14, STAT1, PREX2, CIT, MCM5, DPP6, NCOA6, RHPN2, RGS7, MYCBP2, RPS15, FSIP2, SERPINC1, OSBPL6, GABRA6, RB1, PCDHA5, ORAI1, PMFBP1, NLRP3, POLR2I, PACSIN3, PLCH1, OR7G3, ADAMTS20, DGKD, RAB34, NOS1, ZBTB3, RNF170, ICA1, FANCA, OR6K2, TAFA2, OR8K5, GPR63, PLXNA4, SHOC2, SLC12A5, TGFBR2, PCNT, TECPR1, BDP1, PPARA, ZNF616, ADAMTS12, SNX19, PHYKPL, ATP13A2, PKD1L2, SPEG, GUF1, MYO10, CPNE3, MBTD1, VSTM2B, GJC2, MRPL42, SSU72, PXDN, ANXA3, TP53, SLC22A25, TRPC4, CD1B, SLC18A3, SLC60A2, MUC2, ADCY5, PPP3CB, POSTN, MYF5, GRIN2C, LGR5, KRTAP22-2, FAM43B, LIPE, ARHGAP33, METTL14, CTNNA2, CCDC60, ZNF568, NWD2, ZNF879, SRCAP, ASCL5, ESRP2, CRB2, ADARB2, STARD9, NEB, C1QTNF9, ZNF438, SERPINH1, TMEM171, ERMP1, ADAMTS8, OR2M3, ZNF521, NUP153, ESCO1, TAGLN2, MCAT, RDX, ZNF532, DSG1, EGR2, LAMA2, CDHR1, PARP4, ASIC2, BRD7, SLC6A5, GOLGA6L6, OR4N4, KLHL12, BCL11A, SREBF2, GABBR2, IFT80, THUMPD2, OR5T2, AFDN, LRIT1, CLEC5A, PHACTR3
Column: NIHMS1842492-supplement-MMC3.xlsx-Genomic_Variants-Unnamed_1
Caption: of biopsied tumors from the 19 patients showed a common mutation profile (Figures S7A–S7C; **Table S5**)

Genes (36): VPS37B, MAGT1, CSF2, SHLD1, SLC11A1, SRGAP1, TFF2, STRIP2, GTPBP1, BICDL2, HRH1, TINAGL1, CGREF1, POF1B, RORC, EFNA5, ATXN7L1, GPRC5A, ELL2, RNF168, YBX3, CLDN18, CFB, PRSS2, BCL2L15, IL24, SNX15, FBLIM1, KRT80, HDAC6, WDR74, WDR90, VCAN, RAB31, GULP1, CFAP119
Column: NIHMS1842492-supplement-MMC4.xlsx-CD8_TopDE_Treatment-Unnamed_0
Caption: OS, we performed differential expression analysis on each of the TIL subtypes (Figures 6A–6F; **Table S6**)

Genes (136): NUPR1, NEK2, TRMT11, GK, RAB3C, SLC47A1, TMC5, YES1, SH3RF2, SPRYD4, TOPBP1, VNN2, PDLIM7, RBMS1, SLU7, PITPNC1, TBKBP1, STEAP3, HOOK3, DPP4, CHDH, P2RY8, RBMXL1, RPL38, INHBA, ABCA6, PTGER3, COLEC12, MPP7, CAVIN1, RPS27, IGFBP2, RGCC, CCR7, TMTC2, MAST3, CEACAM8, RBM3, NFE2L1, ADCY1, PPM1H, RPS12, BEAN1, FAM120AOS, CDC42, CXCL10, ZC3H12C, ERVK3-1, NBPF20, CCDC150, FAM124A, GALM, ARL11, KRAS, GLDN, RPS16, MAP1LC3A, PNPLA6, PAQR5, ASGR1, KIAA1143, PITPNM1, FAM177A1, PFKP, DHCR7, ITIH5, AGPAT4, PLEKHB1, TTC7B, TOP1MT, RPS20, C21orf58, MARCHF1, GCNT3, ITSN1, CCL13, PCOLCE2, MPZL3, LEO1, MMEL1, SFMBT1, SLC27A1, SELENOK, CLDN2, ZNF468, CD55, ADRB3, UGGT2, SLC11A1, TRAT1, FOXP3, ANKRD39, SULF1, CRKL, PPP1CB, IFITM1, CDC42EP1, CNNM1, ALDH3B1, RWDD2B, SH2D3A, RNF115, FKBP15, ITGA6, SATB1, KLK7, BMAL2, LYPD3, BIRC2, DEPDC1, SYAP1, KLF3, TNFSF8, RPL23A, TNFRSF18, SERPINA1, MYC, DBN1, MT1G, SACK1E, TIMM10B, ESF1, RPS29, ARRDC2, TRAK1, GGT5, CHRNA5, RPLP1, RPL30, IL2RA, CKAP4, TMEM52B, NDN, TMEM38A, SUOX, CD3G
Column: NIHMS1842492-supplement-MMC4.xlsx-CD4_TopDE_Treatment-Unnamed_0
Caption: OS, we performed differential expression analysis on each of the TIL subtypes (Figures 6A–6F; **Table S6**)

Genes (71): CEBPB, CHST3, CDCP1, CD2, GRB7, CD28, SDS, CENPI, SLC31A1, SLC30A7, PLAU, PIGB, VPS13D, SLC16A10, ZBED5, FAM114A1, PRKCQ, PLAAT3, CLCN3, MID1, RAB7B, ZNF586, SECISBP2, CAVIN1, SESN2, CCL2, COMP, RBPJ, BLTP1, SELENOP, PPIC, ZNF627, MBOAT2, ARL14EP, SOX4, ITGAL, CEACAM3, PRPS2, HHIP, ACTA2, SCAP, IQGAP3, TSC22D1, PLAT, ZNF75D, LRG1, MAP2K4, TNFRSF4, SERPINH1, ABHD2, DBN1, ITGA1, CTSD, STOM, HTRA3, KLK10, XKR8, DOCK11, SLC8A1, IL32, PRSS23, TMEM45B, SULT2B1, SULF1, TSPAN6, HCCS, TBC1D7, IPCEF1, CST3, APCDD1, GNB4
Column: NIHMS1842492-supplement-MMC4.xlsx-CD19_TopDE_Treatment-Unnamed_0
Caption: OS, we performed differential expression analysis on each of the TIL subtypes (Figures 6A–6F; **Table S6**)

Genes (108): DMBX1, KIAA0232, NRARP, SLC49A3, SASH1, ANKRD27, TRIM58, NRG1, SRPK3, ZFHX2, PCDH12, SH2B1, RENBP, HK3, STARD3, ABCB9, ACTL6A, CAMKMT, CTRC, NALF1, XPNPEP3, MCOLN3, ZBTB8A, MARCO, SPSB1, ENDOD1, ZNF677, TLR8, GPR85, QPCT, POMT2, SYT16, KIAA1191, KPNA2, GDF5, METTL4, MARCHF6, MTPAP, FARSB, MRPL44, MAP2K7, C2orf81, ZNF425, IFITM1, CEBPA, CCDC180, KCNQ4, NFYC, DDX19A, PCNX1, ZNF584, ASGR1, VIT, SLC44A2, ZSCAN2, P2RY11, DTWD2, SIRPD, MAPK7, ADRB3, TTN, PHAX, SLC25A25, UBXN7, GADD45A, SENP5, TTK, PKP2, ZNF557, DSG3, ADAT1, HCN3, TMEM130, HOATZ, SLC37A3, SERPINA1, TMEM212, PXMP4, RASGRP4, CLDN19, ONECUT1, RAPGEF4, OMA1, SLC27A1, SAG, KCNV1, SLC5A5, FEZ1, LNX2, RBBP5, BNIPL, MPPED2, PNPLA6, NBPF3, FOLR3, RETN, NMRAL1, CCDC144A, MAST3, SPATA17, E2F8, SLC38A6, MAPKAPK3, IQANK1, ZFAND4, OPHN1, PLEC, FOXP3
Column: NIHMS1842492-supplement-MMC4.xlsx-CD11b_TopDE_Treatment-Unnamed_0
Caption: OS, we performed differential expression analysis on each of the TIL subtypes (Figures 6A–6F; **Table S6**)

Genes (239): ANK2, CHTOP, CSF1R, CHCHD4, OTUD7B, RIPK1, SYT15, TMEM97, EHD2, CREB3L1, HNRNPAB, CD34, IGDCC4, PDPN, FAM47E, GOLPH3, EPHA10, CASP8AP2, ZBTB42, DNAJC25, ZNF674, PTX3, PTGR1, NEURL1, FGD4, FOXO1, UPF2, ZNF445, ZNF532, ZNF527, LNX2, BCLAF1, FCRL5, KATNB1, LPCAT2, FCAR, MBNL1, ATP5F1A, CLCN2, ARHGAP19, MLLT1, CAPN7, NEK1, SLC9A4, SELENBP1, MLLT10, RPP14, CPLANE1, WTAP, TMEM45A, LUC7L3, LPCAT1, MTG1, TMEM86A, LRP2BP, SNAP29, CEP192, CHRNA5, HINFP, USP1, FOSL2, ZNF750, TMEM68, ZNF440, TNFAIP3, DBNDD2, EIF2AK1, MYB, CFAP74, RPL22L1, ZNF354C, SEL1L, HAT1, EVI2A, MS4A4E, IGFBP2, TVP23C, RSRP1, XAB2, ZNF594, FLAD1, NME7, CPN2, NFE2L1, ATP6V1E2, ADAMTS4, PRLR, PYGB, RNF145, MROH7, RBM23, CASD1, UPK3B, ZNF341, CCSAP, BBS4, HNRNPD, TRIM45, TNFAIP1, TERF2, DCLRE1C, REV1, TAB3, MAP2K5, NIP7, GARRE1, SCN2B, PPP2R3B, ZMAT2, KRCC1, GNB4, VNN1, ZDHHC20, RAD23B, SLC38A7, CCDC80, SLC23A3, ATAT1, TNK2, ARHGEF26, SYT12, DYNC1I2, MSH6, SFT2D2, CDK12, AMD1, ARFGEF1, PABIR3, RABAC1, ITIH5, TPGS2, ARMC5, SLC25A30, SEPHS1, MORN3, MBOAT4, ZKSCAN8, KANSL2, DDOST, USP4, ISG20L2, HMGXB3, TLN2, MTFMT, MPHOSPH8, ADH1B, TOMM20, DISP2, ANKFY1, TTI2, ATP6V1D, TIRAP, MAPRE1, KIF11, TRMT10B, CAVIN1, ZNF12, GATAD2B, WSB2, NAB2, CEACAM8, GBP4, CHRDL1, MRPL32, USP33, PIGB, RBM15B, RNF11, HEMK1, APOBEC3A, SNX27, PRKCI, ANXA13, CCAR1, CCDC159, ELN, TUT7, NOTCH4, AQR, FBXO25, VBP1, IQCN, KCNN3, DNASE2, CNR2, ASGR1, COPS2, KHDC4, FGF7, ALG6, PANK3, GK5, TCEANC2, CA12, SORT1, ZBTB43, CDH4, ASB11, ENAH, MYH3, PRR14L, CEACAM19, WIPI1, ZFP42, TNC, MPIG6B, FCN1, ADAT2, DOC2B, MARVELD3, PRR14, SREBF2, LTBP4, EDRF1, EMP2, CD300E, S100A8, YJU2B, MT-ND3, DNAJB12, SARM1, CYSLTR1, TAOK1, NPIPB2, SYTL4, EPC1, RFX4, HAMP, ZNF778, SUPT4H1, NPIPB15, NCF1, ETF1, MAP3K7CL, SPTA1, CD36, HAP1, PARD6G, RLIG1
Column: NIHMS1842492-supplement-MMC4.xlsx-CD8_TopDE_Outcome-Unnamed_0
Caption: OS, we performed differential expression analysis on each of the TIL subtypes (Figures 6A–6F; **Table S6**)

Genes (130): BCL7B, BZW1, STARD7, SOX7, BNIP2, HJURP, TARS2, GFOD1, STK17B, MRPL37, EHD1, CCDC102B, SAMD14, CYP20A1, BACH1, ZNF683, PYGM, SLC17A5, HSPA5, FAM111B, PLLP, RPP25L, ALKBH4, SPRY3, ZNF566, PCSK5, GNG5, DZANK1, TBL3, TRAPPC6B, ZBTB48, ZNF587B, RNF169, OPA1, PURB, TMEM41A, EPOR, TBC1D15, TCEANC, CXCR2, CLN6, BCKDHB, TSC22D2, KIF22, TAF8, SKP2, NFIX, LPIN2, SS18, ARHGEF5, CDK17, RAB3IP, RIPK2, CDC50A, ANKRD36, B4GALT5, DENND6A, XDH, FNBP1, XAB2, IFT38, INPP5K, COA3, RMC1, LEMD3, WTAP, TLR9, FBXO33, PCK1, ZNF43, TEN1, EGLN3, ECHDC2, PRDM4, CPT1B, CBR4, AXIN2, TST, DUSP10, RIN3, SULT1A3, SURF6, KRABD3, PTPN9, TMEM60, DENND6B, ERBB2, LSM1, AGO2, CNOT2, GOLT1B, PDE4D, PPFIBP2, CHRAC1, SPNS3, C22orf39, ZNF426, ZNF564, CEP85, INPP5E, LRRTM2, DNAAF10, NLRP2, GALC, CSGALNACT2, CCDC32, HMBS, BMP8A, USF3, RAD50, SGO1, ARFGEF2, FBXL20, ANKRD34A, ZNF492, TNRC6C, ZNF318, WDR43, MTERF4, ARAP3, KPNB1, BLOC1S3, KANSL2, C9orf85, PIP5K1A, TMX3, MED31, C20orf96, EFHB, AMD1
Column: NIHMS1842492-supplement-MMC4.xlsx-CD4_TopDE_Outcome-Unnamed_0
Caption: OS, we performed differential expression analysis on each of the TIL subtypes (Figures 6A–6F; **Table S6**)

Genes (217): ARID1B, DHX33, ACSL4, ZNF154, MSR1, POLDIP3, MIGA1, LPCAT1, DUSP8, A1BG, VPS33A, PAXBP1, FBXW7, DPY19L4, PARVA, CEP192, CPNE1, HMGXB3, GSE1, PRICKLE3, LTO1, KDM4C, ACBD3, HAPSTR1, ZNF527, SEC22A, NNT, RTL10, MAP7D3, ZNF468, ZNF445, PPP1R3B, ZNF264, UQCC3, ZNF736, C5orf22, GDAP2, GEN1, ILF3, MTG1, OSTC, HIVEP1, ASGR1, ELAC1, DNAJB2, TMEM120B, ZFP42, TIRAP, SF3A1, HMG20B, LCMT1, SPRYD4, HACD2, LAX1, SAMD4A, PPP2R5A, FUT2, YPEL1, NUP107, ABCB6, WSB2, SEL1L3, OSBPL10, SARM1, SIGLEC11, RABGEF1, CLIP4, HOXB3, VMAC, ADAM32, ZNF83, ZNF778, B4GALT5, CDKN2D, SLC25A25, GOLPH3, ZFP92, RCHY1, SEH1L, MANEA, MOB3B, SPDYE3, COQ5, CCR4, RSRP1, FBXO10, TTC12, TFB2M, ZNF397, MAP2K5, STUB1, TSPAN7, SLC15A4, FOXO1, SYNCRIP, FBXW8, XAB2, NF1, ALDH5A1, GOLGA3, NAALADL2, DNAJB12, NFIA, UBE2E3, WIPI1, PPP2R3A, UQCC6, MINDY2, GBP3, POLK, HIP1, C1orf167, UPK3B, NLRP3, TMEM87B, KLHL9, CYSLTR1, NHLRC3, ZNF846, LSM11, FAM131A, PCK2, SFT2D2, CCDC92, RPP14, SAV1, HTRA2, SP3, UTP20, CD99L2, SLX1A, CCAR1, DALRD3, PIK3C2A, C15orf40, C12orf42, BRICD5, SYNE3, ATP6V1D, DCAF1, C8orf58, OBSCN, CALR, IFIT3, TUT7, PRKAG2, NONO, MAX, EDEM3, ZNF180, EDRF1, SEPHS1, TRIM33, USP9Y, CNDP1, MED8, SPATA17, ATG7, ZNF837, RFWD3, ZFR2, PLBD2, TTI2, NFKBIL1, PPWD1, GATAD2B, SPHK2, RNF115, HAUS1, ELOVL1, MMGT1, COX7A2L, SORT1, CGN, SRP54, SLC30A4, AFG2A, FEM1B, NAPB, PROM2, ARMC7, DNAJC10, CREB3L1, ZNF556, MORN3, NELFA, ZFAND2B, RLIG1, EMC2, NBPF12, ZNF808, POLR3F, ATF7, CREBL2, ALKBH1, GCNT4, XPO5, TMA16, MLLT1, C6orf120, SECTM1, ZNF250, IAPP, LARP6, ZFPM2, BRI3, TOMM20, RNF11, MAP3K2, OGFR, PTCHD4, WDTC1, CENPH, SPAG16, ZNF570, BTBD7, SMYD4
Column: NIHMS1842492-supplement-MMC4.xlsx-CD8_TopDE_CD66Gr-Unnamed_0
Caption: OS, we performed differential expression analysis on each of the TIL subtypes (Figures 6A–6F; **Table S6**)

Genes (37): ZBTB11, RPS6KA5, MED31, LILRA2, DELE1, SLC9A7, ARHGEF3, UIMC1, SULT1A3, ZBTB38, MED29, NEIL1, STYX, TMEM38B, ACAA1, CSGALNACT2, GRIP1, CYB561D2, ERAL1, RIPK2, UBL3, UNK, PPP1R2, U2AF1L4, EMC1, SLC17A5, CCDC66, ARSD, TDRD3, DUSP10, MCC, KCNJ14, YIPF3, APOL1, MRPS12, PILRB, MMGT1
Column: NIHMS1842492-supplement-MMC4.xlsx-CD4_TopDE_CD66Gr-Unnamed_0
Caption: OS, we performed differential expression analysis on each of the TIL subtypes (Figures 6A–6F; **Table S6**)

Genes (471): TRAF1, SLC15A4, PTGES, ZNF805, DHRS9, FOSL2, PDGFC, OSM, TPRG1, COPZ1, PRXL2C, PGBD5, TMEM238L, RGS1, CHIT1, RAPGEFL1, MVB12B, ZFX, TNFSF12-TNFSF13, FABP2, DDT, PCK1, ITGAX, LAPTM5, SFXN4, RHBDF2, P2RY8, SIX4, QKI, HLA-DPB1, AFF2, VIRMA, GSTO2, HLA-DQA1, SEC14L1, H3C13, PHKA1, MARCKS, GMIP, HLA-DRB4, GCLM, RAB35, SRGN, G0S2, ZNF442, RNF183, PPP1R13B, SULT2A1, FLI1, TMEM255B, FIRRM, GOLGA3, LATS2, ACCS, PRMT9, MUC20, MAGIX, KLRF1, CA2, EHHADH, GABRB3, PHF20, MGAM2, ROBO1, KPNA7, PLEK, RAET1E, SYTL3, ZBTB16, ALKBH4, SAAL1, DNASE1, PTBP1, MLPH, NUDT3, PHC2, ZFPM1, MTARC1, ZNF551, GP2, AOAH, ZNF792, PNN, IRF4, CHAF1B, VSIR, SPRN, TNFRSF1B, MSN, MOB3B, ZC3H18, B3GALNT2, BOLA3, FOXC1, DEFB1, SERPINB9, FPR1, INTS6L, IFI44L, KIF21B, C11orf86, STX11, A1CF, EPB41L2, PAG1, PITX1, MEAK7, SLC15A1, CCNH, EHD3, STEAP4, DISC1, MEFV, LPCAT4, BLCAP, ZFP36L2, KLHL2, SH2B3, SLC16A4, CSDE1, KDM1A, HSD17B2, HNRNPUL1, MAP7D2, ANAPC15, SYT14, FCGR2A, ABCG5, JUND, MRPL17, CERKL, CNTNAP3B, BEX3, THEMIS2, SAMSN1, CCR6, SLC66A2, GPR137B, XYLT1, PPP1R14D, KRCC1, SULT1C2, ZNF605, NOL12, PDE3B, LIPT2, CYRIA, SLC10A1, LPIN3, HAPSTR1, WAS, TTLL11, CSRP2, GEN1, TMEM145, BTNL8, SLC39A5, TNFRSF13B, PLXNC1, PNRC1, PLA1A, UBAP2L, IRAK3, PTEN, NDUFAF2, ZDHHC11, ZBTB4, NUBPL, RIOK3, CDC20B, BPIFB1, GDPD3, TAGAP, MANSC1, LRRC66, CEACAM4, ZBED8, SEPTIN14, RILPL2, IGLON5, ZNF710, PLA2G4F, ESAM, TVP23A, PLA2G10, RASSF2, SRGAP2B, TMPRSS12, IL15, NIBAN2, EDEM1, CHST2, EVA1A, ZNF625, ICOSLG, EMILIN2, CAPN9, CYP2W1, ZNF331, TNFAIP3, IL18R1, SLC1A4, HILPDA, HSP90B1, FAHD1, GDPD2, NLGN1, TAMALIN, CLTCL1, PLD4, DLGAP4, ZBTB21, MOGAT3, MXRA7, FABP1, UBE2D2, POMK, LRAT, ADH6, VIL1, NBN, LPCAT1, MOCS3, CYP2B6, WNT3, MB, CSRNP1, PTGER4, CYP4F11, UGT2A3, UTY, LCLAT1, REG3A, MOK, TFF3, IRGM, CPVL, UGT1A1, FAF1, ELMO1, TST, TTBK2, WTAP, CARD14, C6orf62, KPNA6, NAA40, S100A8, APOB, DRAM1, EVC2, ADAMTS18, ASPG, GJD4, SYNE2, TMOD2, KMO, MAP2K1, IRF7, RNASE6, AGBL5, PDE4A, IKBIP, CD80, HLA-DOA, IL10RA, DNAJC14, BICDL2, CMTR1, RAB2B, NDOR1, SYT8, GABRA3, AMN, FCGR3A, FCHSD2, VPS39, FAM151B, SMIM3, GALNT5, UVRAG, C7orf57, PIK3R5, IQGAP2, GDF15, SESN1, DPYSL2, ACP1, AFF3, RNF19B, NR4A3, AXL, TTYH2, GNA12, CYP4X1, ST3GAL6, CELF2, CNDP2, LANCL3, KRT6C, GRAMD4, PREX1, PPM1D, NOTCH4, SELENBP1, ACSL1, GPR132, DNAJC18, RBM43, TRIM56, TGFB1, MUC5AC, SOX7, RASSF3, S100A9, REPIN1, SEPTIN6, PRSS55, FAM81A, TTYH3, C16orf95, PRAP1, YTHDF3, RASGRP3, PTGR2, GRM4, ARL1, SNX9, LRRC69, UBE4B, TFF1, CSRNP3, MUC17, GLRX5, PIP5K1B, MEF2C, OGFRL1, PTPN1, RARA, PDZK1, PLEKHO1, CDC42, BOLA1, CA8, IRF8, IFNGR1, PLEKHG2, ACE2, TMEM184A, C5AR1, IL12RB1, ADPRHL1, EIF1AY, ZNF837, NIPAL1, UPK3BL1, DOCK4, ALDOB, HLA-DRA, RNF144B, TFE3, S100P, NDST2, F2RL2, AADAC, REL, GPR39, KDM5D, SMIM31, UQCC3, SLC41A1, PTDSS2, MLIP, CAPN8, HIC1, LCP2, SLC7A9, PRSS27, RP2, FUT6, EPS15, ERCC4, SMAP2, PCDHGA10, ZG16, PLAGL2, FCGR2C, CD22, ENTPD1, FKBP5, HOXB13, ALDH1L1, SYTL4, CENPX, HAS3, CD37, C1RL, PLEKHH1, CHRM3, ADH1C, PDSS2, TFF2, BNC2, FAM151A, MRFAP1L1, KCNN3, ZEB1, RFTN1, SLC23A1, TECR, SLC7A5, NUP62CL, GSTM1, CTDP1, FBXO16, GNA13, PIK3CG, VSIG2, CACHD1, PDE7A, TTLL6, ZFP3, NSG1, NFKB2, KCTD21, BMPER, SOCS3, PARVB, ADA2, NLRP3, SLC25A10, MARVELD3, CREM, ICAM1, PHF14, PXDC1, SLC12A5, ITIH2, PROM2, ACSM5, MYH11, COL27A1, RIPK2, GPR183, C2CD2, ZNF786, MALSU1, HAGHL, ZDHHC12, TATDN2, CCDC125, AMPD2, BASP1, CHP2, RASEF, TMEM182, COL19A1, SCGB2A1, SESN2, ZNF17, CDKN1A, SLC35F3, CHST5, CLIC6, GYPC, BMP2K, SEMA4D, H1-10, PUS10, DDX3Y, PHTF1
Column: NIHMS1842492-supplement-MMC4.xlsx-CD11b_TopDE_CD66Gr-Unnamed_0
Caption: OS, we performed differential expression analysis on each of the TIL subtypes (Figures 6A–6F; **Table S6**)

Genes (54): PPP1R2C, CPNE5, PYROXD1, XPNPEP3, PARP4, IL18BP, ARHGAP24, MAST4, NCBP3, APOD, ADAMTS1, RPS4Y1, TMED7, AEBP1, CTR9, NAMPT, BOLA2-SMG1P6, CPM, RAB27A, FTCDNL1, ZC2HC1C, PDCD6IP, DDX3Y, TBC1D9, UTY, SESN1, USP9Y, WDFY1, KDM5D, HMCES, DNMT1, MNDA, KANSL1, EIF1AY, OTUD3, RACGAP1, DEF8, OSGEPL1, EVI5L, PLA2G6, FAM111B, B4GALT4, ZBTB41, RFTN1, YPEL1, BIK, MEF2B, SUGP2, TSPYL2, NLRP6, ZFY, GTF3C2, EEPD1, SARM1
Column: NIHMS1842492-supplement-MMC4.xlsx-CD19_TopDE_CD66Gr-Unnamed_0
Caption: OS, we performed differential expression analysis on each of the TIL subtypes (Figures 6A–6F; **Table S6**)

Genes (175): ACAP1, SARM1, DTX2, ANG, SLIT3, FASTKD4, WDHD1, ZIK1, LIN54, CCDC180, VNN1, PLCD4, SLC26A8, OTUD7B, FAIM2, PLEKHH2, TRIM66, ARHGEF26, SPRED1, CPLANE1, PIK3R3, TAOK1, ZNF433, GTSE1, IL23R, CLCN2, ENPP5, SELENBP1, ZBTB14, TNC, LRRC37A, LEPR, TAB3, ALG14, SPATC1L, RLIG1, TENT5C, CYP3A5, ZNF532, CCDC80, UBE2M, GINS1, SCIN, ANK2, ZNF778, PRKCI, KYNU, SLC38A7, GCSAM, PCSK5, ZNF341, SLC23A3, TMC5, SLC11A1, BICDL2, PILRB, NEGR1, TMOD3, PRG4, ZNF527, MYCBPAP, FAM50B, PABIR3, CDK12, ASB9, FAM53B, FCN1, SLC25A30, TMEM52B, SYT12, GARRE1, EPHA10, CYSLTR1, PHLDB1, PNLIPRP1, EMP2, RBFOX3, RPP25, PRLR, ADAMTS4, NPIPB15, CD34, FGD4, DUOX2, ACVR1B, TSLIG3B, GNB4, MTERF1, PDPN, GTF2F1, IQCK, CHRDL1, SYTL4, TRPC4AP, MELK, EGFR, MAP2K5, CREB3L1, CLDN18, IQCN, GRIA3, LNX2, CNN1, PDLIM3, KLHDC10, PARD6G, MRAS, IGDCC4, IRS1, WIPF3, FCAR, RIBC2, ABHD5, MPIG6B, MYB, NME3, CAPN7, CYP2D6, SLC7A5, WDR47, SNX27, ALDH4A1, MAPKBP1, ADH1B, PPP1R16B, MCL1, GPR183, LTBR, SPATA2L, CAVIN1, RIPK1, RTP4, LRG1, SLC30A5, PTX3, ANXA13, KIF24, SMC1B, KRCC1, FOXA1, SPTA1, ERAP2, TADA2B, MARVELD3, FBXO25, MSH6, SLC12A3, SPOCD1, CDH4, PSMC2, DNLZ, TNK2, CALD1, MAGIX, HVCN1, NDUFV1, CD36, CCDC122, IL5RA, MS4A4E, CD300E, CTRC, FGF7, SLCO5A1, SLC37A2, EPC1, KCTD1, CCDC159, ADCK1, CD44, KIF16B, AXL, MPV17L, FFAR4, ARHGAP19
Column: NIHMS1842492-supplement-MMC4.xlsx-CD8_TopDE_CD8CD137-Unnamed_0
Caption: OS, we performed differential expression analysis on each of the TIL subtypes (Figures 6A–6F; **Table S6**)

Genes (189): CSGALNACT2, ADH1B, ECEL1, SIRT1, MACC1, DENND6B, CBLL1, TENT5C, ZDHHC24, WDR74, UBE3B, YJU2, SNX9, FBXL20, HMBS, ZNF492, MPZL2, APLP2, INTS6L, PIK3C2A, GPRC5C, SLC25A29, RNF139, TRIM69, HLA-DQA2, ZNF841, BFAR, ZNF564, UTS2, USF3, IPO8, EPOR, DNAJB4, NCAPD2, TNRC6C, CCDC32, CPT1B, CGA, RSRC2, CCNB2, KNTC1, PNKD, AMD1, TENT5A, ZNF566, FAM111B, GPBP1, KLF6, YWHAZ, SAP25, ZNF318, CMTM8, ZFAND5, NLRP2, MTCP1, DROSHA, WDHD1, CXCR6, PRDM4, ANKRD36, BCL2L14, SHLD1, EIF2S2, INPP5K, BUB1, LEMD3, ERAP2, KRABD1, CCDC127, LZTS1, RIPK2, MCL1, SKA1, HJURP, GFOD1, CDC23, NTPCR, FKBP1A, BKGD, KLRD1, GRAMD4, JADE1, TIFAB, VARS1, APOL6, ANP32A, ADGRL1, ADSS2, ARPC4-TTLL3, TVP23C-CDRT4, KNSTRN, NSL1, CD44, FAM53C, SHOC2, EFCAB13, CDK17, SPDL1, MRPL48, RP9, ZNF512B, NRAS, TBC1D15, SAXO2, CARD14, MCM3, GOLT1B, NPDC1, IFT38, LPCAT4, DZANK1, FKBP3, PPARG, SMARCA5, WTAP, DSG2, TRMU, CD101, NDUFB5, KLHL18, METTL2B, UVSSA, LEPR, EPHB3, MAPK8, TLR9, RANBP1, ZNF43, PAOX, FBXO17, AGO2, RIOX1, BZW1, EDRF1, RPP25L, HERC5, KCTD20, CDCA3, AGFG2, CD151, EHD1, RAD51C, CAMLG, EFHB, NUSAP1, ZNF426, DNMBP, NEK7, SGO1, HP, EIF4G3, MTPAP, FBXO33, ITPRIPL1, GTPBP2, ZNF614, FEM1B, TTC13, ESPL1, NUDT5, ADO, VGLL4, GLTP, TMX3, VPS29, SOX7, CUL9, IDS, NR1D2, ZNF664, SPATA13, PRPF40B, BACH1, MRPL37, ZNF587, IPO4, PEX11B, KANSL2, ZNF721, NIT1, PGAP1, CBR4, PDP1, COL5A1, SLC17A5, TMEM60, ZNF511, MTHFD1, TUBA1A
Column: NIHMS1842492-supplement-MMC4.xlsx-CD4_TopDE_CD8CD137-Unnamed_0
Caption: OS, we performed differential expression analysis on each of the TIL subtypes (Figures 6A–6F; **Table S6**)

Paper: PMC9669212
